Paper: PMC9057624
Source: Rummagene, which extracts columns of genes from supplementary tables. Genes are given as human symbols even where the study used another organism, and not in the table's order.

Column: jci-132-156616-s055.xlsx-Drosophila_screen_hits-Supplemental_Table_2_Drosophila_screen_hits
Caption: Supplemental table 2
Genes (607): CNGA3 GRIA3 GRID2 GABRG3 KCNK9 SLC39A11 PRDM6 PRKAA1 UBASH3B KCNK18 TAS1R1 PAK3 UBAP2 LATS2 TULP4 ABCB10 UBAC1 PRKACA GPR3 GPR25 SLC4A11 CACNA1S SUMO3 PIAS2 SLC31A2 KCNK17 SUPT6H IRAK1 NEURL1B SLCO2A1 USP39 GRM8 SLC4A4 ATL1 NR5A1 CREBBP FBXO9 CNGA2 SLC9A5 GRM6 KATNB1 ZNRF1 LPAR2 GPR139 TAF3 EHMT2 KLHL22 SLC2A10 GBP6 CHMP4B PFKP CDK8 PAPSS1 SENP1 MBD5 CACNA1E HDAC2 BRSK1 ATP5PD UBQLN3 SLC17A5 ASB9 NALCN ATPAF1 PRDM4 RFK EIF3C GPR83 EP300 SLC37A2 KCNK15 PDZRN3 SMARCC1 ABCD4 PSIP1 SLC25A20 CDC27 CDK19 ZNRF4 AKT1 LATS1 TNFAIP3 SKIC8 OTUD7A CDC73 UBAP2L PJA1 ZRANB1 KCNK13 CACNA1A HIC2 ATP4A USP17L5 GAK ABCC9 CCKBR ATP11B MPP3 MTNR1A GRM3 BLK PGK2 UBE2A PRKAA2 SLC6A8 USP47 HDGFL1 SLC9A4 MC2R TAF10 SLC9A2 PFKM ATP7A ING1 CAMKK2 TRPV4 UBE2B GRINA SLC9A1 ABCC4 EIF3I KCNK7 GBP2 SV2B TRPV1 UBQLN1 ADRA1D SLC6A12 TAF12 MAPK15 ASZ1 HDGFL3 ABCC8 VLDLR USP42 HTR3E PRDM1 RPS6KB2 EIF3D CATSPER1 TMPRSS3 RNF157 JAK2 TK2 OPN1MW2 SEC63 S1PR1 RNF146 KDM4C RNF122 BTBD7 GRM4 ADRB3 MGRN1 ATP1A4 RARG RBFOX2 TNK2 ZNF541 TRIP12 MPP2 SMU1 PIWIL4 TAAR2 NTSR1 KDM4D TMPRSS11D ROR1 FURIN GPR87 SLC35F5 BRSK2 ABCC12 CMPK1 GPR173 EHMT1 JPH3 ABCB1 HDAC3 NEURL1 GPR12 MAPK13 ADGRG6 SLCO1B3 CACNA1C TLL2 GRIA1 SLC16A5 EIF3E INSR TAS1R2 RNF112 GABRG2 KDM4B HTR3A BMP1 GPR135 KLHL1 ADGRG7 CCKAR USP43 CUL5 RIOK1 FSHR UBQLN2 KLKB1 ATP12A PARP11 KCNIP1 ABCC11 ATP1A2 SLC41A1 PPARG AKT3 CSNK2B ZFPL1 IRAK4 SUCNR1 CSNK1A1 CECR2 ZNRF2 MC1R HDGF SLC6A6 STK3 ING4 UBR3 NR1D1 TAF15 SLC4A7 INSRR GBP7 MBD6 SETD3 RNF167 CACNA1I GABRE OPN3 SRPK1 SLC12A1 KLHL15 SRPK2 ABCE1 GHSR CNGA4 PAPSS2 PRSS33 PKM HTR3C TRPM1 NRP1 FXR1 USP17L2 UBE3C PRP4K STAB1 HIC1 KCNK4 TAAR8 PRDM2 ROR2 HDGFL2 SLC12A3 TNKS2 OPN1SW IGF1R SLCO3A1 ATP6V0E1 SLC16A7 CSNK1A1L USP40 LPAR1 PRKACB DGKH LHCGR STK16 TRPM7 ZBTB35 GPR45 ATP11A DGKD NEK2 SLC37A4 PPARA SLC35A5 SLC25A23 SLC25A11 MAOA GPR21 MAP3K7 OPN5 SLC18A1 MSRB3 LRSAM1 GRM2 DCAF1 PSMD4 GPRC5B GRIK1 CXCR1 FMR1 SLC18A2 CHRNA10 KCNK2 TAOK2 MFRP HCRTR1 GABRA6 PIK3C3 RPS6KA5 SLC37A1 PRDM7 ATP1A1 ARF1 ABCC1 TRPM6 HDAC1 MPP7 UBASH3A SLC6A1 FYN TNKS GPHRA PHC3 TRIM23 CACNA1D SV2A PDPK1 RNF7 JAK1 SUPT5H GBP4 SLC35F3 FGR UBR7 SEPHS2 HTR3D PAK1 GPR20 RBBP4 SLC22A23 PANK1 BARD1 BTBD10 SLC12A2 ADGRG1 SENP5 TAAR1 CSNK1D EIF3H F2RL3 PKLR KDM4E ABCG4 SLC41A3 SUMO1 ATP2A1 FFAR3 SLC6A7 PFKL GABRA2 OPN1LW ADRB2 LRP8 ATP6AP2 PANK3 S1PR3 GSK3A STK4 ARF5 CDC16 KDM4A TPCN2 GRIK5 IRAK3 MAPK11 MAPK14 ABCC10 RNF13 GRIA2 SETD6 ABCF2 JAK3 SLC6A13 OPN1MW RNF6 SIN3B GPR151 SLCO2B1 ARF4 UBE2R2 RRH SLCO1A2 RHO RLIM TRPV6 LNX1 KLHL5 PRKACG TAP1 MSRB2 CAMKK1 ATP1A3 TRPV2 SUMO2 CALCR SLC4A3 CUL1 ATP7B CALCRL PANK2 GRIK3 SRPK3 KLHL4 DHX58 LDLR ARF3 HTR3B ING5 PCSK5 KCNK12 CNGA1 ATP6V1D GPR19 KDM1B GSK3B ABCC2 SLC22A24 NACC1 SRC GRM7 GRM5 CHRFAM7A RNF181 TRERF1 SEPHS1 HTR4 PTH1R PAK2 GRIA4 MAP2K3 KDM1A SLC4A2 TAF8 ADGRG3 SLCO1B1 GPHRB GNB1 PTK7 ZNF598 PPARD ABCB11 TAAR9 ZACN MAP2K6 SLC37A3 GPER1 USP26 CFTR STUB1 KCNK5 ERCC8 GNB2 CACNA1H GABRA5 SLCO1C1 MTNR1B QRFPR ABCB9 NR1D2 SLC22A10 USP36 KCTD20 PROKR2 TAPT1 SENP3 SLC35F4 MPHOSPH8 TNRC6C CACNA1B GRM1 SLC6A11 SLC25A43 F11 TAOK3 PGK1 AKT2 GABRA1 SMN2 SIRT5 ABCC3 NR5A2 PRKD2 PALS1 TPCN1 CCR5 RNF2 CACNA1G CKS2 TRPV3 PCGF1 FGFRL1 ATP11C STAB2 OPN4 CHMP4C ABCB4 GPR37L1 UBE2H PCGF3 ADRA1B LTB4R2 JPH2 SLCO5A1 MAPK12 ASH1L RARA CHRNA7 NPY5R PRDM12 PRDM11 RING1 GNB3 SLC9A3 ADGRG5 TRPV5 SLC22A11 CSNK1E DNAJB2 TRPM3 SLC16A9 FBXL16 PCSK1 GABRG1 MLLT3 YES1 CACNA1F S1PR2 FXR2 TAAR6 MC5R CAND1 PHC2 FBXL6 PIAS1 CUL3 SLC25A25 SLC26A1 MSRB1 SLC4A8 CTNNB1 PI4KA GABRA3 DICER1 PROKR1 MC4R SLC22A12 PKD1 DCAF10 GNB4 SLC41A2 RBBP7 SCYL2 ABCG1 PCGF6 PAFAH1B1 CUBN RSF1 USP18 CCRL2 ULK3 ATP2A2 UBA3 MIER1 KLHL34 S1PR5 CKS1B GPR39 SLC4A1 UBQLN4 SIN3A TAAR5 TAOK1 KCNK10 SMARCC2 CDC34 SLC26A11 ATP2A3 RPS6KB1 SLC7A4 ATP6V0E2 GRID1 SENP2 SIRT4 GPR161 ABCD3 RGR OTUD7B MLLT1 RYK ADRB1 LPAR3 GABRA4 ABCF1 RNF24 PCSK6 SBK1

Column: jci-132-156616-s057.xlsx-pGIPZ_shRNA_in_ELISA-Unnamed_1
Caption: Supplemental table 4
Genes (158): BAZ2B RPS6KB1 JADE2 SLC4A8 GABRA5 JADE3 HMGN3 GOPC RSF1 SLC9A5 PRSS1 ERCC8 TRIM27 PDZRN3 DCST1 UCP1 ATP11A SMCHD1 YY1 SLC37A3 SERPINC1 TESK1 NR2F2 IL1B TOMM40 ABCC1 KCTD9 CYP4A11 ZNRF2 USP43 CHFR GALNT2 SLCO3A1 MRGPRE SLC2A10 SLC4A11 ATP5F1E ART5 FTSJ1 MMP28 GPR135 ZNF85 SOS1 KCNG3 FARS2 EHMT2 HDGFL3 POLA2 GLP1R RNF146 NPY1R GPRASP1 SLC35F5 SETD1A QRFPR CSNK2B ATP6V0E1 SOCS3 SLC16A9 KCNK17 SLCO1B3 PALS1 SCN10A ACTL6A PPP3CC IL13 ZBTB35 ASNSD1 MBD6 S1PR5 EVI2A CSF2RA PIGS DCAF1 PPP2R2A SDC1 PCGF6 SCARA3 PTPN11 SEC62 LPAR2 EHMT1 SMN2 LBP TIPARP LPAR6 SLC6A1 SRPK2 RNF167 PDE6A TCF20 KMT2C CX3CR1 STK32B PLP2 XCR1 GABRA1 IRAK1 COPS6 DNAJB2 PIK3C3 TNRC6C GPR19 CACNA1H KCTD17 SERPINB6 FCN3 GPRC6A GPR12 RPS6KA5 CHRNA10 ADPRS NOX1 OLR1 SRPK3 TRPM6 RNF7 SLCO2A1 RLIM S1PR1 SLC39A11 ABCF1 CAMKK2 GJA8 ATP6V1H TUBAL3 ATP6V0E2 GNB2 TEKT4 TGM5 CKMT2 UBE2A EPHX4 RAD54B BRSK2 SENP3 BTBD7 ALG13 ATXN1 ATP6V1D ABCC4 STK16 MUC2 TAF1 EGF TLR4 FABP6 ADGRG3 SLC25A12 CDC73 CATSPER2 LRP10 SLCO2B1 KDM7A S1PR3 SLC7A4 HELQ VPS9D1

Column: jci-132-156616-s057.xlsx-pGIPZ_shRNA_in_ELISA-Unnamed_2; jci-132-156616-s056.xlsx-Summary_of_156_genes-Unnamed_2
Caption: Supplemental table 4
Genes (15): KDM7A JADE3 DCAF1 EPHX4 ADGRG3 XCR1 MRGPRE KMT2C QRFPR LPAR6 VPS9D1 CX3CR1 RLIM HELQ JADE2

Column: jci-132-156616-s058.xlsx-pGIPZ_shRNA_in_WB-Unnamed_1
Caption: Supplemental table 5
Genes (95): IL13 SLC16A9 CATSPER2 ATP11A JADE3 TOMM40 ABCC4 DCAF1 GABRA5 GPRASP1 TEKT4 SOS1 SENP3 MUC2 LPAR6 MRGPRE JADE2 ZNRF2 GABRA1 VPS9D1 PALS1 RNF167 ATXN1 SLC9A5 HDGFL3 HMGN3 EGF PTPN11 CHRNA10 SOCS3 PDZRN3 TIPARP RPS6KA5 GOPC TNRC6C BTBD7 SLC39A11 LPAR2 ATP6V1D SLCO3A1 CDC73 CSNK2B NOX1 IRAK1 KCNK17 FCN3 HELQ USP43 XCR1 STK16 MMP28 TRPM6 RLIM GJA8 SLC6A1 PLP2 IL1B SRPK3 TGM5 RNF146 SLC4A8 ATP5F1E SLC37A3 PIK3C3 ATP6V0E1 TAF1 GPR12 CSF2RA ADGRG3 RAD54B ABCC1 SLCO1B3 SEC62 GNB2 KMT2C CX3CR1 KCNG3 POLA2 CHFR SCN10A BAZ2B RNF7 SCARA3 EHMT1 EVI2A SLCO2A1 NPY1R QRFPR FARS2 SMCHD1 LBP PPP2R2A YY1 DNAJB2 SLC4A11

Column: jci-132-156616-s058.xlsx-pGIPZ_shRNA_in_WB-Unnamed_2
Caption: Supplemental table 5
Genes (13): ADGRG3 MRGPRE JADE2 CX3CR1 XCR1 VPS9D1 LPAR6 QRFPR KMT2C RLIM HELQ DCAF1 JADE3

Column: jci-132-156616-s054.xlsx-Chromatin-gene
Caption: Supplemental table 1
Genes (254): PRMT2 PHF23 TAF1L CREB1 SUPT5H CHMP4B RNF14 ALKBH3 L3MBTL3 RXRB PHF21B NAP1L1 CDY2B TADA2B NAT9 GATAD2A BAHD1 ASXL1 NFAT5 PIWIL4 CHD1L FXR2 CHAF1B NR2F6 NAT10 TRAF7 L3MBTL4 PHF12 SET CCNE1 TAF15 MTF2 PRMT6 KDM3B KMT5B SMN1 CRAMP1 SMYD5 DICER1 DPF2 RAI1 MECOM ASXL3 FBXL19 MIER2 RAD54B PCGF6 MBTD1 MIS18BP1 EHMT2 CALR NAP1L5 PRMT7 NR1I3 CDYL2 PHF8 DOT1L L3MBTL2 JADE1 SLC38A1 CBX3 SMARCA2 DPF1 BAZ1B AURKB CBX1 SMARCAD1 NFATC4 MBD6 PIWIL2 JADE3 GMEB2 MIER3 NFKB1 HDAC4 HDAC8 MLLT6 SMARCE1 NR2F2 TAF9 TERF2 SENP3 SMYD1 NFATC1 AURKC PRDM15 ARID1A NCOA2 RERE NSD2 PML DNMT3L KAT6B RPH3A PHF5A TP53BP1 USF2 UBE2V1 KDM2B NCOA4 DNMT1 JADE2 KMT2C PIAS1 TAF5 MSH6 YY1 RPS6KA5 BAZ2B BRD2 HDGFL2 SMARCA1 SCMH1 PRDM1 NR1H2 HDAC10 PRDM10 KDM7A SMYD3 PRDM5 TRIM27 RORA HDAC6 SRCAP JMJD4 CHAF1A SMC3 TDRD3 CBX4 CDY1 UBE2A AKAP1 NR2F1 RELA HMGN3 ASH1L TLE5 CPA4 GTF3C4 MBD3 BRWD3 ASH2L RUVBL1 AANAT RSF1 BAHCC1 CHD9 ALKBH2 RBCK1 KAT5 SATB1 SIAH2 ATF7IP INO80 NR1H3 TDRD1 STAT5B GMEB1 JUN CDY2A SATB2 TRIM24 TET1 HAT1 TAF5L PRDM7 SMARCB1 STK31 KMT5A L3MBTL1 BRD1 TCF19 TAF8 BARD1 LBR CDY1B SMN2 SETMAR PHF2 GLYR1 MTA3 TET3 RXRG ASXL2 PHF14 SMC2 MIB2 ZAR1 UBR7 TLX2 CHD4 KDM2A EZH2 UHRF2 OGA PHC2 CDC73 BPTF ESR2 BRD4 TERF1 SMCHD1 GFI1B COPS5 DNMT3A EHMT1 TRERF1 ASPNAT ASF1A DEAF1 CBX2 CBL TCF20 SAP18 PYGO1 MRGBP NSD1 SETD1A BAZ2A SGF29 CHMP1B UBE2K HMG20B PRMT8 ASF1B NR6A1 HDGFL3 JMJD7 PRDM11 PHF19 TP53 ALG13 HDAC5 RAD54L PPARGC1A G2E3 CARM1 TDRKH MLLT1 SIRT2 SMC4 MEN1 RCOR2 PRDM8 ZNF85 NR4A3 DNMT3B HNF4A NR2C2 NFATC3 PRDM12 SND1 KDM5A MTA1

Column: jci-132-156616-s054.xlsx-Enzyme-gene
Caption: Supplemental table 1
Genes (833): CMAS INMT RAB27A XRN2 TPST2 PLCB4 PSMA4 MYO7A DDX46 RALBP1 GNPTAB FARS2 HMBS ELOVL7 HIBCH TXN PRDX1 PSMA5 HSPA8 GET3 SPACA5 APEH MTR APLF COX4I1 ARL3 ART4 RAB15 CHM DAGLB YKT6 GLUL PGA5 TARS2 BDH1 EBPL MANBA POLA1 TXNDC12 LOX NFS1 DNAJC10 CYP2F1 FTSJ1 NEIL2 TPSD1 HMGCR CPA2 ASPH CYP26C1 RAB6B CYB5R2 GLRX3 COLGALT1 PGM5 COIL FNTA ABHD3 SDR42E1 NDUFA5 GNB4 PTER RAB39A TENT2 PGAP3 DHX38 FPGS METTL3 B4GALNT2 PTGR2 GALT AUH PNLIP PLA2G10 GMPR2 B3GNT2 CYP4F22 PIGN SETX CYP2A7 PDSS2 GALM SRD5A2 DIO3 ISOC1 COX7C GUSB HELQ REV3L TPP1 COQ3 TGDS PIP4P2 PDE6A TTLL6 LIPT1 MSRA ECE2 CHST5 TXNDC16 PRR14L PMPCB CAPN1 HCCS PCYT1A ABAT SULT1C4 PSMA3 MEP1A NARF HSD17B6 LOXL1 MAGT1 ZDHHC18 ARSF UFSP2 TYRP1 CTPS2 FUT6 METAP1 APIP NTHL1 CASP5 GPNMB NARS1 CETN2 DMGDH DHX58 DDX55 RPP21 TYR RAB21 PAPOLG ST8SIA1 ANG PPIL4 SCD5 DNA2 ARSJ TTLL4 ART1 ALOX12B PDE4B PDHB DDX59 SDC1 CAPN3 B3GALNT2 MBOAT1 ADH5 KIF18A ARSI KLK7 EXOSC5 B4GALT6 RDH5 GLRX2 MOGAT3 MSH5 NDST4 ITPA PCYOX1 SOD2 GNA15 POLB DOLPP1 TRIT1 OPLAH SLFN13 GBGT1 GNMT GTF2F2 COX7B2 PARG PYGL MAPRE3 ENOX2 EPHX1 GEM UBIAD1 POP4 DUOX2 NIT1 ARSH NSUN2 GUCY1B1 AOC3 TPP2 UQCRC1 COQ5 P4HA1 DDX17 NDUFB11 SDHD POLR2B F10 ALOX15 NCEH1 ACSL4 PCMT1 AARSD1 PLCH2 NAA10 DQX1 MRE11 PSAT1 GUCY1A2 NTAN1 PGS1 GFPT2 PPIAL4E NDUFB1 SLFN12L PRSS3 GAL3ST4 CNTN4 TGM5 ADAM17 DDX3Y TH CES5A POGZ PIGH OSGEPL1 SULF1 ACOT6 MRPS30 ABHD5 FKBP3 NDUFS1 DDX10 CES1 CPSF3 MTFMT CPPED1 PPIL3 APOBEC3B MOV10 DIS3 GCLM GNA13 OXCT2 ALG8 SMPD4 TECTA POLR2D PPID CNDP1 RAB6A TARS1 GNG8 SSB NLGN1 TARS3 GCDH GSTM2 GALNT13 CERS1 ENPP5 GBP2 CA4 PARP6 PCBD1 TOP3A ENPEP TUT7 UGT2B10 RAB11A ENTPD8 PLCB1 DBT RARS2 PIN1 PIGS MMP7 BAAT IDH3B AGBL2 RHOV UQCRB NDUFS3 TUSC3 TTLL13 PNPLA1 GNAT1 DNAL4 HNMT RAB23 FNTB MAT2A PCSK1 PLAU MGAT5 MPI POLR3H CHML CPT1B RALA PLCXD2 PLA2G2A GLRX BBOX1 ENTPD1 ART3 CTSH TST UGT1A5 SPTLC2 HSD3B2 CA13 PNLIPRP3 NAALAD2 MTHFD2 ABHD2 CYP19A1 AGPAT3 COX5B DHX35 HS3ST2 HEMK2 CDH16 ADAT1 GOT2 KRTCAP2 RASL10A MMP12 SGMS1 ASAH1 NUDT11 GSTO2 CYCS HPRT1 CYP4F3 OTC CASP3 DDX47 NRDC GDE1 PARK7 CHPF2 PRTFDC1 RAB4B DPEP2 PGA4 QPCT RFC5 CYP27B1 CSDE1 PRSS1 LDHB DDAH1 KIFBP SMPD3 PPIG B3GAT3 FUT3 PLCZ1 XYLT1 GFOD1 LYZ NDUFA11 UGT1A4 GNG11 P3H2 HS3ST3A1 SAMHD1 DCLRE1B ETNPPL AMT HMGA2 CASD1 DLST PDE8A DARS2 AKR1C1 LALBA CYP7A1 LDHA PLA2G3 RHOT2 HSDL1 SLX1B PAFAH2 RAB5B YPEL1 MMP14 FURIN ARL5A SMUG1 UROS NME9 NDUFS8 ENPP3 BHMT ACADM CTSA DGAT2 CYP1A1 AGPAT1 GAD1 PTGR1 HS3ST6 BTD ACSL1 ART5 HSD17B2 ZDHHC21 DEGS2 PIGB GPX8 GALNS ACSS3 PPM1H XPNPEP1 POP7 ACADS DEGS1 ARHGAP5 ENTPD4 PIGA CHST9 AKR1C2 NMT2 FKBP11 APOBEC3F ASS1 AGPAT5 ADCY2 EIF4A3 RAB6C ENOPH1 F9 MAN2A1 RNASE7 FAAH2 POLR2E PPIAL4A DUOX1 UGT3A1 ADPRHL1 GNPAT GLT1D1 LIG3 COX17 EDEM2 MCM3 PDE1A DDX6 CYP2E1 POLA2 OASL PARN CBR1 TGM6 ASPHD2 DDHD1 ADPRH IDH1 CYP1A2 GNA12 FECH IDO1 GALNTL5 G3BP1 KLK1 SULT1B1 RFC3 B3GNT5 PIGT STT3B ABHD6 RAB19 TXNL1 ADCY7 SULT2A1 APEX2 GUCY1A1 B4GALT5 PPM1N HGSNAT PGA3 HS6ST1 OXA1L EPHX4 APOBEC3G CP PPA2 IDE DHRS7 RECQL RTN4IP1 PLA2G6 ADA2 TERT POLR2C F13A1 EEF1A1 MYO9A DNAJC18 PLCL2 NDUFA12 FKBP2 GSR CYP17A1 TUBAL3 UGT2B7 ALDH1A2 PPCS MAN1A2 MMP2 KARS1 DCTN6 LIPN CLPP CROT TMLHE TDG CYP11B1 RTCB CRYM PEX6 TXNL4B PSMB9 MRM3 COX7B DDX28 NUDT12 ADH1A ALDOB TP53I3 PTGS2 PLCD1 CYP20A1 RAB7A ARG2 PSMA8 FMO5 RAB40C AKR7A3 RIT2 TM7SF2 DHRS4 PET117 ALOX12 POLK FEN1 SPACA5B PLCE1 ADARB1 EXTL1 ST8SIA6 GLS2 AKR1C3 PHYKPL PHYH GMPPA SPTLC1 FPGT ACSM3 TUT4 ARF1 GALNT5 CTSV PLA2G12A MOXD1 RDH10 ADI1 DAD1 PLCG2 ACADSB TASL PPIA NOX4 KIF9 POMT2 MCM6 LTC4S GFM1 GNGT2 TENT4B GNAL CHST2 GALNT2 PPT1 EEF1AKMT1 RRAGD TSEN2 SDSL ESD ABO TRMT2B DNAH3 UPP2 GALNT4 MAN1B1 GALNT9 EEF2 DDX4 GGPS1 PCSK2 VNN2 GSTA5 GALNT11 HYAL1 PAPSS2 UQCRH HAS3 CELA2A TRMT61A DDC CYP4F8 CYP4A11 SPO11 MOCS2 SSU72 PADI3 ST6GALNAC2 AGXT PYGM B3GAT2 PSMB4 RABGGTB FUT5 B4GALT1 RPE65 DPYD ST8SIA4 RPS3 CELA3A RGS6 BLVRA PSMB8 ARSG ENPP4 NDUFB10 MGAT3 MSH2 PTGES2 HIBADH DDX52 GSTCD TOP1 LRTOMT BPNT2 C1R MACF1 DDX24 RHBDL2 B4GALT3 SLX1A ADCY8 HPD ALG6 TMEM62 LIPT2 GSTM4 AGMAT NAA30 ACER3 DIAPH3 RAB4A SGMS2 MGAT4A FN1 PLA2G7 CAT POFUT3 GATC PCYT1B TGM7 ADPRS PARP1 ERCC5 RNASE3 MGST3 LIAS EXOSC2 ST6GALNAC3 INTS6 NXNL1 POLD2 GCH1 F5 PROC FAXDC2 CDA CFI CASP10 ACOT2 RAB18 RABL2A ALDH6A1 RCL1 RAB1A MLH1 PAPOLA ELOVL6 FOLH1 RAP2A UGCG APRT RNMT TOR3A NTPCR RHEBL1 RHBDL3 AWAT2 PIP4P1 CHPT1 GTPBP3 UGP2 ADH1C AGA CHI3L1 GGH ACR PLA2G2C TOP3B DDX1 DDX20 PSMA1 ST6GALNAC4 RHOA ACOT13 TBXAS1 CRYZL1 LIPI CASP6 RRAGC DSE NNMT CTBS DDX18 PPIAL4C PDE6C ALDH1B1 DDX21 GZMB IDO2 DHX37 UGT2B17 NLGN4X SELENOW CHST14 GALNT1 NMT1 IFI30 PSMD6 UGT2B15 POMGNT1 MOGAT1 ALDH16A1 KATNA1 RASL10B FTH1 ARL4D NUDT3 PPCDC PMS1 CTRB1 DROSHA CA14 ASNSD1 MME ERCC1 POLI IPCEF1 B4GALNT1 ACOT12 PGM2L1 GEN1 KMO GZMA PLA2G5 GNAZ SRR ALG14 RRAGB TALDO1 HAO1 GNG3 MSH4 STT3A NAMPT FANCM DDX41 GYS2 POLR2A POLG2 TGM3 ALKBH8 UBA52 LIPH LPO OAZ1 PDHX LFNG CYP2C18 NAA20 B3GNT7 ABHD14B AKIRIN1 PPIL6 MBOAT2 SPTLC3 CYP2C9 DPM2 ACOT1 ELOVL1 PNPLA4 PDHA2 SULT1A1 PDSS1 ATP6V0E2 RDH16 HSD17B4 ARL8B GNG4 A4GALT LARGE2 PTS ENTPD5 ALDH7A1 HARS1 RAB14 RPL4 TOP2A B3GNT9 PREP CMA1 HPGD MOCS1 RPAP3

Column: jci-132-156616-s054.xlsx-GPCR-gene
Caption: Supplemental table 1
Genes (136): OPN3 GPR21 LGR5 TAS2R10 TBXA2R S1PR4 GPR65 ADGRG3 GHRHR ADORA1 GABBR2 FZD10 GLP1R F2R ADGRA2 P2RY8 GIPR C3AR1 GRM3 GABBR1 GPR84 HTR7 TAS2R9 TACR3 GPR12 P2RY2 GALR1 NPY1R CCR2 NMBR OPN1SW GPR149 ADGRD2 S1PR3 CCR6 BDKRB2 LPAR6 GLP2R PTAFR TAS2R46 CHRM4 GALR3 C5AR1 CHRM2 CELSR1 OPRM1 CCR3 QRFPR NPBWR1 GPR152 SSTR4 CXCR5 GPR160 HCRTR1 ADGRD1 GPR101 GRM2 LGR6 NPSR1 TAS2R13 DRD3 MRGPRF GPR162 MCHR1 SSTR5 GPR20 FZD5 C5AR2 CX3CR1 CXCR1 GPRC5D GPR156 PTGDR MRGPRE CHRM5 ADGRB1 TAS2R31 NPY5R GPR22 GPBAR1 PTH1R GPR171 HTR2C CELSR3 GPR19 MTNR1A RGR APLNR XCR1 ADORA3 GPR132 MAS1 UTS2R RXFP2 BRS3 GPR37 CCR5 MCHR2 MRGPRX4 TACR2 SIGMAR1 LHCGR TM2D1 S1PR1 TSHR MTNR1B ADGRL3 GCGR ADGRG1 CCR7 GRPR ADCYAP1R1 TPRA1 ACKR5 HTR1D FZD6 LPAR2 S1PR5 MAS1L GPR135 XPR1 GPR179 GPR107 P2RY12 RHO CASR SSTR3 GPR183 CALCR GPR31 FZD2 LPAR4 OXTR ADGRF1 GPR174 GPRC6A

Column: jci-132-156616-s054.xlsx-Ion_channel-gene
Caption: Supplemental table 1
Genes (222): KCTD2 KCNE4 HTR3C KCNK17 TRPC5 AQP3 ULBP3 HLA-G IGF2R TLR4 IL1R2 JPH3 ASIC1 HLA-DQB2 CLCNKB CLCC1 THBD KCTD13 TRPM7 KCNC2 KCNA7 KCNC4 KCNK12 KCNQ4 IL6R TNPO1 TRPM4 CD2 DAG1 PKD1L2 IL7R KCNK16 PKD1L3 CHRNA4 CD5L KCNQ1 NISCH ITGA2B HLA-DRA KCNH4 CD86 KCNJ16 GRIA4 KCNJ12 KCNJ8 FXYD3 SLAMF1 ICAM1 ASGR2 CHRNA10 OLR1 LRP10 LILRB1 IFNGR1 KCNB1 PLXNA1 P2RX3 TOMM40 KCTD16 CACNB3 IL12RB1 PLAUR SLC6A1 GLRA1 NGFR LRP3 CLEC7A NPTXR HLA-DOA TMEM38B HLA-DRB1 GRIK5 KCNH5 CNGA1 GABRR2 GPC4 SCN3B CLIC1 SCN2A SLC9A3 CHRNA2 IL13RA1 CLIC4 SCN10A CHRNE TTYH1 IL2RG GABRG3 PRKD2 SIGLEC8 GRINA CD3G GRIA2 KCND2 FXYD6 FLT4 TNFRSF10D LRP8 CACNA1A KCNG3 HTR3B KCTD3 CD5 CRLF2 KCNH7 CHRNA3 ROBO2 KCNG4 PRPH2 BSND KCTD1 CLCN4 GPC1 HLA-DQA2 SLC6A19 TRPM5 KCNV2 GABRA2 CLCA4 TRPC1 ULBP2 AQP1 KCNAB1 CXADR AQP10 MR1 TSPO CLCN7 TP53INP1 CACNG4 KCNA6 CSF3R KCNK18 KCNJ9 SELE GFRA1 CACNA1H LIFR HCN2 CNGA2 CEACAM21 CHRNB4 HFE KCNK9 TNFRSF10A GLRA2 CACNA1D KCNA10 KCNJ11 TNFRSF25 PLA2R1 IL4R LRP6 CACNA1G KCND1 IL31RA IL22RA2 PKD2L1 KCNJ6 LRPAP1 TLR1 GLRA3 CD247 EVI2A KCNA1 CUBN KCNK15 FCGR1A TRPM8 IL20RA CNGB1 KCNK1 GABRA1 SCNN1G DMBT1 CD80 OPCML CD4 CHRNA1 CLDN3 KCNJ4 CSF2RA KCNG1 ITGB7 CACNG8 ANXA7 FXYD7 CATSPER2 IL33R SLC9C1 EDNRA HCN3 CD14 RYR3 P2RX2 KCNN4 TLR6 PKD1 KCNMB3 TNFRSF1A KLRB1 PTCH1 SETD1A KCNT1 SCNM1 CLIC2 GABRA5 NCR3 KCNJ2 CLCN2 KCNJ10 HTR3A NOX1 SFRP5 CD40 KCTD19 ANO7 KCTD5 ASIC4 SCARA3 ANTXR1 CHRNB2

Column: jci-132-156616-s054.xlsx-Transporter-gene
Caption: Supplemental table 1
Genes (155): ATP5F1E SLC16A12 SLC2A5 SLC2A14 SLC22A2 FLVCR1 ATP2B1 ABCA2 ABCC6 SLC67A1 SLC10A3 ATP6V1H SLC25A17 SLC12A4 SLC25A19 SLC26A8 NHERF1 SLC32A1 SLC26A5 ABCA6 SLC9A5 ATP5F1A SLC35C1 SLC34A2 SLC25A6 SLC28A3 SLC19A1 ABCG4 SLC35F3 SLC14A1 SLC5A10 SLC4A11 ABCB8 SLC10A7 RHBG SLC6A7 SLC22A10 SLC27A1 SLC36A3 SLC30A2 ATP6V1D SLC1A4 SLC7A1 SLC15A3 ATP11A ATP5MGL SLC16A3 SLC10A5 SLC2A11 SLC6A4 SLC9A6 SERINC5 SLC1A5 SLC36A4 UCP1 SLC37A3 ANXA3 SLC2A12 ATP11B SLC8A3 SLC28A2 ATP12A SLC27A3 SLCO2A1 SLC12A8 SLC27A6 ABCA1 ANXA1 SLC35A2 ATPAF1 ANXA8 SLC22A6 SLC5A9 ANXA2 SLC2A10 ATP6V0A2 SLC39A10 SLC25A3 SLC25A32 SLC25A11 SLC25A10 SLC7A4 SLCO4C1 ATP10D ATP6V0E1 ABCC1 SLC16A2 SLC26A2 ATP2C1 GC ATP2A3 SLC35H1 SLC24A5 ANXA10 SLC35A3 SLC24A1 ATP1A2 ABCC4 SLC25A37 SLC22A9 SLC27A2 SLC25A15 SLC2A3 SLC10A2 ATP6V1B1 SLC12A6 ATP4B ATP5PD SLC39A11 ABCC5 SLC5A5 ABCF1 SLC5A7 SLC13A4 SLC39A3 SLC4A8 ATP8B2 ATP8B4 SLC29A1 SLC4A1AP SLCO3A1 SLC43A1 SLC11A1 ATP6V1G2 ABCF3 ABCB10 ABCE1 SLC5A11 SLC38A3 SLCO2B1 SLC16A5 SLC35F2 SLC25A12 SLC25A21 ATP2A2 SLCO1B3 ATP5ME SLC13A5 SLC35D3 ATP8B3 SLC25A43 SLC35F5 SLC9A7 SLC30A7 SLC12A5 SLC25A4 ANXA5 SLC14A2 SLC2A4 SLC24A2 SLC16A1 SV2A SLC1A6 SLC30A1 ATP5MF

Column: jci-132-156616-s054.xlsx-Ubiquitin-gene
Caption: Supplemental table 1
Genes (283): ZBTB22 KLHL2 UNK UBC TRIM36 LATS2 TRIM32 EPOR RNF128 KLHL32 ZBTB39 BAG6 WWP2 FBXO44 USP8 EPN2 CISH RNF144B WDR5 KDM5C EIF3K SOCS1 DIDO1 FBXL5 TRIM41 UBE2J2 FBXO46 PEX2 ZBTB37 TRIM62 ASB10 UBXN4 KLHL36 RBBP6 DCAF8 PARP14 EIF3C UBE3B KLHL34 DCAF16 DCAF11 HSF4 SNRNP40 PHF1 USP37 AIRE NEDD4 FBXW11 TRIM46 TRAF7 USP14 TRAF6 UBE2W GMCL1 SYVN1 MID2 PEBP4 RSPRY1 CHFR TIPARP ATG10 WWP1 KBTBD8 UBE4A ANAPC2 HDAC6 TRIM56 STAMBP LIF SUMO1 TOPORS BRWD1 COPS3 SENP5 RNF166 COP1 RNF167 FBXO42 ERCC8 USP43 EIF3I RNF216 DNAJB2 USP32 MTF2 PHF20 SUMO3 SKIC8 BRIP1 TCF20 DTX4 TRIM67 ENC1 PCGF2 DCAF12 IL6 TRAF5 UBE2QL1 VPS41 RNF38 RNF213 SENP2 PRKN FBXL3 SPSB4 DCAF1 CUL4B MED20 TNRC6C KLHL42 RNF7 TLE2 NEDD4L ATXN3L POC1B MYSM1 HERC6 DDB1 SYNGAP1 UBAC1 RNF187 EIF3B TOLLIP UBE2D1 UBE3A ASPSCR1 NAE1 UBE2E2 PSMD14 UBAP2L FBXL19 UBA2 ZNRF2 XIAP FBXL4 UBASH3A ASB8 SENP8 LZTR1 LNX1 RNF8 UBASH3B RNF182 KCTD18 RNF10 PHRF1 USP48 DET1 RNF139 KMT2E COPS2 TULP4 KCTD17 PDZRN3 JADE3 SOCS3 RNF11 BAZ2A USP38 UBXN7 UBR7 FBXO34 RNF138 TRIM5 SKP2 MID1 UBE4B CUL7 HECTD1 UBE2U SCLY SQSTM1 TRIM3 BAZ1A KLHL40 KBTBD3 UBE2T KCTD9 PSMD4 KLHL8 CUL9 NUB1 TRIM25 ABTB2 TTC3 PCGF6 ASB4 ATG3 KCTD5 UBE2S CUL4A PHF2 DCAF6 STAM2 WDR59 TRIM34 GNB2 TRIM9 ZBTB2 G2E3 FAF1 SPSB1 COPS6 SIAH2 BTBD3 USP18 RNF41 OTUD6B RCHY1 MAP3K1 RLIM MKRN2 UBA6 ZMYND10 USP30 SMURF1 PSMD7 ZNRF3 ZBTB35 RNF146 UBOX5 RNF103 STAM RNF150 MLLT10 SMURF2 ZBTB7C NHLRC1 PHF7 SPOPL TRIM68 VPS8 UHRF1 UBR2 SENP1 RAD23A HACE1 ASB14 ATG7 DCST1 HECW1 ZBTB10 KLHL26 UBAP2 CRBN ASB2 KAT6B CDC26 BACH2 HERC2 KEAP1 OTUD1 CXXC1 UBXN6 ZFPL1 BTBD7 PHIP DDB2 ZBTB8A SANBR UBE2D3 USP9Y IVNS1ABP RAI1 PSMD1 ASB9 RNF217 RNF170 FANCL TRIM2 ASB12 SENP3 CBLL1 ASB15 KLHL23 FBXO39 WDTC1 WDR53 TRIM39 USP35 ZBTB16 SENP7 ZFAND2B

Column: jci-132-156616-s054.xlsx-Others-gene
Caption: Supplemental table 1
Genes (334): MMP28 GJD3 IL12B SLC44A2 SERPINA12 CALM2 ADAM30 GABARAP SEC62 ARHGAP45 MMP26 ADAM22 TINAGL1 TLL1 SLC47A1 COL1A2 SERPINH1 MMP11 TEKT4 ARL6 SEC24D BCAP31 SLC9D1 PANX2 STXBP2 COPA VPS13A CNOT6 AP3S2 PCDHGA5 LBP PRPF18 HBA1 TNNC2 CNTNAP1 TIMM10 ARF6 ITGA2 OXT COG3 SCFD1 NXF3 NCOA5 VEGFA TOMM20 LYNX1 SLIT2 SERINC2 COL9A1 TNN LCN9 STMN4 OAZ2 BET1L KIF17 AGO2 TOM1L2 TSNAX APAF1 TUBB4A NUP210 SLC67A2 GOSR1 AP2B1 SNX11 S100A13 EXOC7 GJD4 SNX24 SLC45A1 STX5 AP1S3 KRTAP5-2 ACTL6A HBZ AP2M1 GPRASP1 TSC2 COL4A5 IL1B MMP25 MUC1 SLC38A12 TMED7 GJA1 APOA4 ATP13A2 XPO1 IPO4 VPS4B LMAN2 TIMM23 LCN1 OCA2 PF4 PEX13 SERPINB6 ANGPTL7 MMACHC RAMP1 CDH17 RHAG ANGPT1 SOS1 STARD4 PIK3R3 STARD3 SLC25A23 SNAP23 ANKH TGFB1 MB SPMIP4 NXT2 MUC2 STX18 BSG TCOF1 PSCA ATP13A1 NUP62 SERPINC1 TTR SYT7 CPLX1 BID BCL2L10 SERPINB12 OGFOD2 PCSK7 GOPC CPA4 NSMCE1 NRXN1 SNX16 ADAMTS6 STARD5 LCN2 SNX6 LDLRAD2 CD44 PGAP2 NUP155 SLC45A3 TG HPR RASA1 HPN LCN8 COL5A3 TUBB1 DLL4 COL2A1 COPB1 TNC FGF4 ANGPTL2 COL23A1 PIGR SYPL1 ADAM2 MMP15 FGB TM9SF3 IZUMO1R GLTP PRSS27 ITGA10 SLC22A25 CLSTN2 PDZK1 PRSS22 CTSW GJB5 CLEC3B SERPINA3 XPO5 GJA3 FABP3 NRXN3 ADAMTS20 PANX1 IL17A HDLBP STX3 PRSS36 COL15A1 KLK14 KRT7 HPCAL4 STX1A STX6 LDLR SEC14L4 C3 SEC24A COG4 SERPINA11 VPS13B GJA5 KRT8 ETFB COPG2 MTX1 SLC6A17 ERP29 GLCCI1 SYT5 LRIG1 ADAMTS18 PCDHA6 SCAMP3 TMPRSS12 DPP6 DOC2A FOLR3 TRAPPC8 SYT8 KRT12 SNAP25 OXNAD1 NUP35 S100A1 MMP17 SYT6 TCN1 TOMM22 TMED3 TUBA4A KPNA1 EID2 CD22 KDELR1 GPIHBP1 SLC16A13 KLK4 TMED1 SLC75A1 COL6A1 AFP ADAM21 APOL6 KPNB1 PTOV1 SYT16 SLC16A9 STX16 TIMM13 ITGB8 KEL GGA2 RACGAP1 FCN3 HGFAC GRB2 IGFBP7 COL24A1 UPF3A ADAM11 COL1A1 NUP88 VAMP1 VPS9D1 SLC48A1 AP1S1 COG7 CPNE6 LTF FGA VPS33A NPEPPS HBA2 NUP214 CARTPT MCFD2 AP2A1 NGF GJA8 SCARB1 SYT11 GNRH1 PLTP VTI1A STXBP1 MFSD8 SIL1 PRSS8 MMP13 ADAM20 KIF3B VAMP5 COL13A1 ADAM9 PLP2 RUFY1 LAMB3 FGL2 S100B SFI1 MFSD1 TNNI3 SLC61A1 PDPN ATP13A3 VSIG2 NXF1 SYT15 MSTN NAPG TRAPPC10 FABP6 ATP13A4 IL13 FGF1 HBB CTLA4 TIMM22 OGFR BCAP29 PCSK4 TAS2R42 RPL15 EPB42 RRBP1 OBP2A SNX8 STEAP2 EGF KLK12 TUBA3D GJC3 NUP107 FOLR2 FBF1

Column: jci-132-156616-s054.xlsx-Kinase_Phosphatase-gene
Caption: Supplemental table 1
Genes (346): RPS6KA5 DGKZ MAPK14 WNK1 IPPK ACP6 BMP2K DGKB PSPH MAP2K6 MINK1 PPP1CC BLK PRKACG PTK2 DOT1L AK5 STK39 NT5C2 PIM3 TLK1 PIK3R2 AURKA PTPN22 GRK1 CKMT2 JAK3 TESK1 MINPP1 CLK1 CTDSP1 TBK1 MARK4 STK16 CAMK2D GALK2 EFNA2 PIM2 HCK DUSP14 CRKL PPEF2 SET GUCY2C EYA4 ALPK1 CSNK2A2 DDR1 PTPN20 EPHB3 PTPRM MTMR4 MTMR3 CSNK1G2 PDP2 ROCK1 PRKG1 EPHA8 PIK3C3 AXL PRKCZ NT5C EGFR PI4KB RPS6KA4 LRRK2 ERBB3 RIOK1 CDK9 SGK1 DGKD ALPK3 GRK7 PPM1E PCK2 ANKK1 ADCK1 AKT1 CAMK2N1 ROS1 PIK3CA ERBB4 SYNJ2 INPP1 CDK20 FGFR3 PAK5 CDK19 TBCK CHEK1 MAP3K9 EPHB6 TRIB2 NPR1 TK1 RPS6KL1 PIKFYVE PPP2R2C SYNJ1 PEG3 CERT1 PPP2CB GDPD4 MAP3K1 PACSIN1 PTK2B BMPR1A CAMKK2 MERTK PTPRF EPHA10 UCK1 NCK2 PHKG2 DUSP15 PIK3R6 SRPK3 NME6 INPPL1 CAMK4 NUDT9 CCL2 PLK1 GRK3 PBK PPP4C TRPM6 CDKN1A ATP23 CDK5R1 PTPDC1 DGKH NTRK2 NEK9 STK40 FN3K ITPKA BCR CDK7 CKB FASTK PTPRN INPP4A PLPP2 PPP2R5A DUSP10 GK MAPK9 OXSM INSRR ETNK2 ERBB2 DGKI PXK SSH2 PRKCA GUCY2D CDC7 STK32B TRIB1 FBP1 CDC42BPG AKT2 STK33 ALK CASK MAPK12 MARK3 MAP3K13 NTRK1 WNK2 MTOR ROPN1L PRKCD MAP3K3 PSKH2 PTPRK AKT3 MVK PTPA MAGI3 AAK1 PTPN14 DYRK1A PDK4 CDK12 FES STK10 TNNI3K PRKAR1A DAPK3 EEF2K CDK5 SRPK2 KSR1 SGPP1 MTMR7 PDXK CDK4 DYRK3 BRSK2 TP53RK RIPK2 TRIM24 CDADC1 BCKDK CAMK1D DDR2 PRKD2 MAPK4 TRRAP SRC ACP2 PPP2R5B TSSK6 SNRK IGF2R CDC25A LIMK2 PRKCI NEK2 EXOSC10 PRKCQ APTX CMPK1 MTMR9 MAPK3 NRBP1 PFKM MST1R TEK MAP2K2 AMHR2 IKBKE PRKDC CDC14A GAK SIK3 PTPRS CDK11A CAMK2G PMVK RAF1 CLK2 EFNA5 MAP3K19 DUSP9 BRD4 CSNK2B CAMKK1 PTPN12 PPP1R3A CIB2 CSF1R EFNA3 PIP4K2C MAP3K15 PDK3 TAF1 PPP2R3B DUSP3 NT5M CSNK1G1 BTK CDK13 DUSP16 MAP3K10 DUSP12 MAP2K4 MAPKAPK2 TMEM134 MATK PRKAB2 PPFIA3 TRPM7 MET EPHA1 DAPK2 BPNT1 NCK1 MAP3K5 PALS1 SRMS DUSP11 NEK5 MKNK1 CDK16 PTP4A3 ACVR2A CDK2 LIMK1 INPP5B NUAK2 PKDCC PCK1 PRKAA2 ILKAP CCT2 NME5 CAMKV PPP2R2A ITK PRKCE PPP1R2 CDK14 SKAP2 PTPN11 PPP2R2B CPNE3 LHPP CARD11 PPP2R3A DUSP8 IRAK1 GNE CDK18 DUSP21 EIF2AK4 PRKD1 PTPN5 CDKL1 TRIM33 PPEF1 TESK2 PIK3C2B AURKC DUSP18 CSNK1E POLD1 CRIM1 TRIO VRK2 PKN2 MELK CDC42BPA PPP3CC TNIK MTMR14 G6PC1 MTMR1 CDK15 OBSCN JAK1 RPS6KB1 PHKB ETNK1

Column: jci-132-156616-s056.xlsx-Summary_of_156_genes-Unnamed_1
Caption: Supplemental table 3
Genes (156): PLP2 SERPINC1 EHMT1 HDGFL3 STK16 TAF1 PDE6A LRP10 ASNSD1 SLC6A1 GJA8 TESK1 NR2F2 GLP1R SLC35F5 GPR12 POLA2 SENP3 TRPM6 MRGPRE SRPK3 LPAR6 FTSJ1 CSF2RA SDC1 CSNK2B RSF1 TGM5 SCN10A USP43 JADE2 GABRA5 GNB2 SMCHD1 SLC2A10 SOS1 SLC16A9 OLR1 SMN2 SLC37A3 TEKT4 QRFPR SLC4A11 PIGS GPRASP1 PPP3CC ABCC4 LBP RLIM BTBD7 LPAR2 RAD54B KCNK17 DCAF1 ABCF1 MBD6 UCP1 SLC7A4 PRSS1 IRAK1 YY1 KCTD17 ZBTB35 CHFR SLC25A12 ART5 SLC9A5 STK32B GOPC TUBAL3 CATSPER2 CHRNA10 SETD1A PCGF6 SLCO2B1 ABCC1 PPP2R2A GPR135 ATP6V0E2 MMP28 UBE2A SRPK2 SOCS3 IL1B SLC4A8 PALS1 ATP6V1H IL13 GPR19 TNRC6C ACTL6A XCR1 FABP6 EGF ZNRF2 ATP11A DCST1 GABRA1 ADGRG3 TCF20 RNF146 NPY1R ATP6V1D CAMKK2 RNF7 CX3CR1 GALNT2 S1PR5 SEC62 SLCO3A1 CKMT2 MUC2 KCNG3 ADPRS TRIM27 ALG13 RNF167 KMT2C GPRC6A ATP5F1E ERCC8 FCN3 CDC73 TOMM40 CACNA1H COPS6 TIPARP KDM7A NOX1 S1PR3 JADE3 BAZ2B SLC39A11 TLR4 BRSK2 SERPINB6 SLCO1B3 ATP6V0E1 SLCO2A1 S1PR1 EHMT2 HELQ RPS6KB1 ZNF85 HMGN3 PDZRN3 FARS2 SCARA3 CYP4A11 PIK3C3 EPHX4 VPS9D1 EVI2A PTPN11 KCTD9 DNAJB2
